Paper: PMC9959871
Source: Rummagene, which extracts columns of genes from supplementary tables. Genes are given as human symbols even where the study used another organism, and not in the table's order.

Column: ijms-24-03163.nxml--Genes
Genes (8): CYP1A1, TIPARP, PRL, FOXO1, CYP1B1, IGFBP1, RPL7, EREG
